Paper: PMC8008952
Source: Rummagene, which extracts columns of genes from supplementary tables. Genes are given as human symbols even where the study used another organism, and not in the table's order.

Column: LSA-2020-00774_TableS3.xlsx-Sheet1-Table_S3
Genes (92): NKRF, TPR, JMJD1C, NONO, GTF2F1, HCFC1, ALB, RBM14, EMD, NBN, HNRNPL, SF1, TOR1AIP1, CCDC47, SNRPA1, DDX46, PREB, TMPO, RBMX, SART1, GART, CHD8, BCLAF1, WRNIP1, LMNB1, U2SURP, RPL15, RNF40, NUCLEOLIN, NUP107, SF3B1, LEMD3, ANLN, PDLIM1, DDX42, RANBP3, PCNP, RNF20, RBM10, UBE2J1, RPS21, NUP93, POM121, VRK2, VDAC3, RPA1, RPS18, SART3, NSD3, RANBP2, RPL35A, SLC3A2, NCOR2, FUS, SAP30BP, ATP1A1, VAPA, TBL3, TAGLN2, CSE1L, ACTN4, VIM, PCBP2, CORO1B, NUP155, SEC22B, MRPS2, LBR, ITGB1, NUP214, RPS19, CHD3, PML, SUGP1, LMNB2, HNRNPC, SUN1, RTN4, NUP98, CALD1, SUN2, UBAP2, MCM7, PGRMC2, AHCTF1, TPX2, NUP153, NUP50, ATP2A2, LMNA, SMARCA5, CFDP1

Column: LSA-2020-00774_TableS3.xlsx-Sheet1-Unnamed_2
Genes (68): TMEM214, UNC45A, RANBP2, EPB41L2, PEX14, AHCTF1, CCT8, GOLGB1, ACBD3, NALCN, EEIG1, NUP153, AURKAIP1, HSP90AB1, NUP88, NUP62, H2AZ2, TCP1, TPR, NUP214, RTL4, VASP, KPNB1, PDZD2, NUP58, GLE1, NUP107, ACTBL2, NUP205, NUP35, APC, NUP93, NUP98, STX5, WWOX, SYNE1, RANGAP1, SEH1L, NUP42, FMN1, XPO1, CD1E, PGRMC2, MCM3AP, LEMD3, MAVS, GUCY2D, NUP43, DDX19B, NUDC, TMPO, ZNF740, TBX4, NUP85, RRP1B, EMD, RPL26L1, NUP188, CSMD3, CEP250, NUP155, NUP50, POM121, NDC1, NUP54, TMEM201, WEE1, AFDN

Column: LSA-2020-00774_TableS3.xlsx-Sheet1-Unnamed_4
Genes (219): PGRMC2, RANGAP1, RPS2, VASP, NUP188, TNPO1, POR, UPF1, TOP1, SPTAN1, SRSF2, ALDH3A2, DHX15, IK, H1-5, IPO7, NUP153, WDHD1, HP1BP3, FSCN1, TOR1AIP1, EMD, CDC5L, SEC61A1, ACLY, LMAN1, NUP214, IMPDH2, MISP, NOC2L, EIF4B, EIF4A3, MYBBP1A, NUP107, SUN2, MYO1C, SRRM2, SRSF10, EIF3I, CCT5, SURF4, HNRNPA0, PRKDC, CCT7, CCDC47, DDX46, AHCTF1, RALY, LRPPRC, MYH9, H2AZ1, DCTN1, ESYT1, SF3A1, CANX, XPO1, EIF3G, HNRNPA3, CAPZA1, PDCD6IP, FLNA, EFTUD2, LASP1, NOP56, SNRPD3, AHCY, U2AF2, MCM2, LMO7, DYNC1H1, ILF3, GNL2, ITGB1, RBM10, FASN, SLC3A2, SACM1L, LMNA, LBR, ACIN1, HNRNPL, DDX18, KPNB1, NUP93, XRCC6, NAT10, DDX24, NUP133, LUC7L2, NUP85, CAVIN1, SNRNP40, SMARCA5, RPS3A, HNRNPC, ATP1A1, THRAP3, NUP155, LMNB1, H2AX, LMNB2, RPL4, MCM6, COPA, RPL6, DDX39B, NUP98, MCM5, SNRNP200, HSPA4, SF3B1, SRSF3, NUCLEOLIN, RIF1, PRPF6, CCT6A, DDX3X, RBM14, CCT3, TOP2A, SRSF7, ECPAS, CTNND1, UQCRC2, EEF2, PPP1R12A, ADSL, SRPRB, HNRNPAB, POM121, DHX9, TMPO, STT3B, VIM, SLC2A1, YBX1, PRPF8, SRSF6, CHERP, ATP2A2, HNRNPR, DDX23, LRRC59, LEMD3, BCLAF1, NONO, MKI67, HNRNPH1, COPG1, EIF3C, IARS1, NUP205, MCM3, PNN, COPB1, MYH10, DDX6, VPS35, FLNB, SRSF1, EIF3E, NUP210, TPR, HNRNPK, SEC31A, SLC25A5, ANXA7, RANBP2, SDHA, TRIM28, U2SURP, G3BP1, SNRPD2, PARP1, NUMA1, DSP, ACTN1, H1-2, ILF2, HNRNPA1, TRA2B, CHCHD3, NSUN2, RAB7A, GPRC5A, EEF1A1, TRA2A, EZR, CCAR1, NPM1, SCAMP3, SUPT5H, RBMXL1, MACROH2A1, MCM3AP, ACTN4, AIMP1, MATR3, JUP, NUP50, TRIP13, ASPH, DDX21, FUS, KHDRBS1, HNRNPM, TMEM43, HNRNPA2B1, TMEM201, SFPQ, UTP18, NUP160, PTBP1, ILK, DDX27, TTN, PPP2R1A, SERBP1, RPN1

Column: LSA-2020-00774_TableS3.xlsx-Sheet1-Unnamed_6
Genes (153): ARMCX1, ATP6V1D, NIFK, IGFBP5, DST, PRPF3, SRP72, PYM1, GJA1, CSNK1D, PEX11B, TFAM, ZC3H15, KTN1, CKAP4, CCN1, CCDC124, TRMT10C, ATP5F1C, WFS1, DPM1, CHMP7, ATP5PO, CCN2, GREM1, HADHA, SEC31A, POGLUT1, TOP2B, MAP7D1, NTN4, ARHGAP18, SRBD1, TRIQK, ATE1, ARL6IP1, STX18, RFC1, EIF5B, WASHC4, ARHGAP5, SQOR, EMD, CDC5L, AP3M2, RND3, BCAP31, MAP1B, DHRS7B, FAM162A, PPIP5K2, MACF1, TNFRSF11B, LEMD3, ACTC1, RAB13, EIF2S2, DNAJC13, DDX27, ZNF512, NMNAT1, IQGAP1, SURF6, VDAC2, APOOL, LETM1, CUL3, DRG2, STXBP1, HACD3, NDUFA9, HK1, PRSS23, EPB41L5, MYOF, ADAMTS1, TMPO, REEP3, PRKAA1, SUN1, PIP4K2B, UPF3B, TBC1D10B, SLC16A1, GSK3B, UXS1, CYP51A1, LMNA, ABCF1, CCDC80, RALBP1, FARP1, CUL5, PSMC1, CAVIN1, HNRNPA2B1, KIF5B, PPP2R5D, MPHOSPH8, TOP2A, SYT1, ELOA, ARMCX2, CCDC47, VTI1B, LARP7, NDUFB4, MTDH, DRG1, MGST1, PRP4K, MAP1A, SULF1, MAGED2, STRIP1, GREM2, EIF2B4, ESYT2, MECP2, LDHA, PCNP, MARK2, MPHOSPH10, NOP2, XPC, DNAJC2, FMN2, DENR, CCDC93, MTA2, PPP2R3A, SPTY2D1, DNAJB4, RAB35, UBR4, CYB5R1, TOR1AIP1, OSBPL8, HSD17B4, CUL1, HIGD1A, SLTM, STT3B, KMT2A, SRPRB, CHID1, EXOC2, IFIT5, POM121C, NUP153, QPCTL, SERPINE2, NOP53

Column: LSA-2020-00774_TableS3.xlsx-Sheet1-Unnamed_8
Genes (73): VAPB, POP4, GJA1, ADAMTS1, LEMD3, NUP153, EP400, DRG1, ARL6IP5, OSBPL8, SAMD9, AFDN, PEX11B, NNMT, NCKAP1, TXNL1, TTN, MPHOSPH8, TOR1AIP1, PRKAA1, CDC42, STIM1, CYC1, DHRS7B, ESYT1, TMPO, PTGIS, ACTC1, RPN1, SFRP1, RALY, MGST2, RND3, NEK7, ACTBL2, HACD3, CYB5R1, RDH10, MICAL2, PSMC1, HNRNPA2B1, IGFBP5, MGST1, STX5, LETM1, ATP13A1, YWHAZ, ARHGAP1, HSD17B4, GRAMD2B, LMNA, SRPRB, RAB23, UBXN4, ATP6V1D, PRR14, VTI1B, MTDH, LEMD2, STX18, MYOF, TGM2, CCDC80, OSBPL5, MDK, SYNE3, PPP2R3A, KTN1, SUN2, EMD, RPN2, EIF2S2, SUN1

Column: LSA-2020-00774_TableS3.xlsx-Sheet1-Unnamed_10
Genes (64): HSD17B4, QPCTL, TBC1D10B, UPF3B, ABCF1, ELOA, RALBP1, POGLUT1, STX5, FMN2, LMNB2, PEX11B, LEMD3, IGFBP5, PRKAA1, CCN2, AP3M2, GJA1, SPCS2, TMPO, HACD3, OSBPL8, RAB23, MECP2, VRK2, POM121C, EIF2S2, ATP6V1D, MYOF, CCDC80, EMD, CYB5R1, DENR, LETM1, NOP2, PRSS23, NUP153, UXS1, TFAM, ARMCX1, PCNP, APOOL, DHRS7B, SURF6, SUN2, VTI1B, TOR1AIP1, KTN1, HNRNPA2B1, NTN4, CHID1, ADAMTS1, MCM3AP, ZNF512, DDX27, STRIP1, LMNA, GNL3L, RND3, FAM162A, MAP1A, SRP72, SUN1, STX18

Column: LSA-2020-00774_TableS3.xlsx-Sheet1-Unnamed_12
Genes (484): TAGLN2, PEX11B, SUN1, CSE1L, SART1, HNRNPAB, CAVIN1, U2SURP, CHD8, UPF3B, SRSF7, LRPPRC, DYNC1H1, VTI1B, POR, SF3A1, ILK, RPN1, AIMP1, FSCN1, SURF6, HK1, MICAL2, HSP90AB1, SFPQ, SCAMP3, NUP62, STRIP1, RRP1B, NDUFB4, LEMD2, UXS1, SEC22B, TGM2, PRPF6, COPG1, MTDH, SEH1L, MGST1, CYC1, SUPT5H, SQOR, CUL3, NUP153, EFTUD2, TRMT10C, SLC2A1, SLC3A2, RND3, LARP7, NSUN2, COPA, RPA1, NUP98, LMNB1, SNRPA1, SURF4, ACBD3, HACD3, AURKAIP1, CAPZA1, UQCRC2, NUP88, RPS2, DDX6, PPP2R1A, NIFK, DRG2, EIF3C, ACTN1, HP1BP3, ACIN1, MAP1A, PYM1, SNRNP40, UPF1, POM121C, KHDRBS1, EEF1A1, TCP1, RPN2, NOP53, SENP2, H1-2, POM121, NTN4, RPL6, PRP4K, UTP18, NUP93, ILF3, UNC45A, SRPRB, NALCN, CCDC124, DNAJB4, HNRNPH1, FAM162A, MYOF, HIGD1A, POGLUT1, NKRF, DCTN1, TNFRSF11B, JUP, STX5, VPS35, NCOR2, RNF40, DRG1, VDAC3, ILF2, SERBP1, HNRNPA3, ARMCX1, SFRP1, CCT3, ADAMTS1, NCKAP1, PRPF8, MPHOSPH10, NUP205, DDX23, CORO1B, SRP72, RTL4, DDX27, GPRC5A, PTBP1, KTN1, SF1, RANGAP1, HNRNPA2B1, XRCC6, CALD1, GTF2F1, MYH9, PRSS23, ARL6IP5, SDHA, LRRC59, DHRS7B, RPL15, EIF4A3, EEIG1, THRAP3, MISP, DDX18, NUP107, ACTC1, SUN2, LMNA, NSD3, DDX46, RTN4, NAT10, TMEM201, DNAJC2, HNRNPM, TOP1, HIVEP3, BCLAF1, SAP30BP, HNRNPC, CD1E, HSPA4, IARS1, EIF2B4, DSP, RBM14, MACROH2A1, SART3, VAPB, MYO1C, EXOC2, RBM10, TMEM43, RIF1, CFDP1, NNMT, MAP7D1, DDX21, COPB1, LUC7L2, MRPS2, UBXN4, RPL4, TXNL1, FASN, CKAP4, SLC25A5, SYNE3, TRA2B, PCBP2, SNRPD3, PNN, AHCTF1, IMPDH2, CDC5L, REEP3, BCAP31, EIF3I, ARHGAP5, FLNA, GRAMD2B, ARMCX2, SNRNP200, VRK2, CCDC47, RANBP2, POP4, RBMX, WDHD1, STIM1, HSD17B4, SUGP1, ASPH, TBX4, NPM1, KPNB1, ESYT1, PGRMC2, RAB13, PPP2R5D, OSBPL8, UBE2J1, HNRNPR, RAB35, TRIM28, GNL2, CANX, TOP2A, PML, MARK2, SRSF1, FARP1, SPTY2D1, NDC1, MCM5, GSK3B, CSMD3, GUCY2D, EPB41L2, DHX15, TOP2B, NONO, HNRNPA1, PDZD2, LETM1, IK, UBAP2, GLE1, NUCLEOLIN, JMJD1C, PSMC1, FMN2, ATP13A1, DHX9, WEE1, SULF1, ACTBL2, RBMXL1, IFIT5, PRPF3, CCN2, EEF2, NUDC, MYH10, GREM2, H2AZ2, IQGAP1, MDK, CYB5R1, LMAN1, SRSF2, PPIP5K2, EIF2S2, CHMP7, U2AF2, MAGED2, CCT7, CTNND1, XPO1, PPP1R12A, MAP1B, ECPAS, QPCTL, NBN, SRSF6, DPM1, CCN1, NUP43, RPS19, ADSL, LMNB2, NUP214, WFS1, ANLN, WRNIP1, TRIQK, NUP160, RAB23, NEK7, WASHC4, DDX42, MGST2, ALDH3A2, FLNB, ZNF512, MCM3, ATP6V1D, RPS21, ATP2A2, ZNF740, AFDN, H2AZ1, DDX19B, PEX14, ARHGAP1, NUP188, SRBD1, VDAC2, PTGIS, HNRNPL, MCM6, SRSF3, CCDC80, ATP5F1C, TPX2, LMO7, AP3M2, SLC16A1, HNRNPA0, ZC3H15, IGFBP5, PREB, UBR4, STX18, MAVS, MACF1, ITGB1, CCT5, H2AX, SRSF10, AHCY, IPO7, VAPA, LEMD3, STT3B, MCM3AP, EP400, SLTM, SEC61A1, DDX39B, CHCHD3, YWHAZ, NUP155, MTA2, NUP210, PARP1, DDX24, PPP2R3A, MKI67, TPR, ABCF1, PRKAA1, DENR, ARL6IP1, CCAR1, PDLIM1, RPS3A, CDC42, EPB41L5, HADHA, FMN1, HNRNPK, SNRPD2, MATR3, SMARCA5, SAMD9, GOLGB1, APC, SRRM2, RPL26L1, YBX1, FUS, TOR1AIP1, MYBBP1A, NUP42, ALB, TBC1D10B, TMPO, XPC, CEP250, TRIP13, ARHGAP18, NOP2, GART, PDCD6IP, VASP, HCFC1, ANXA7, LDHA, RPL35A, H1-5, VIM, CYP51A1, CUL5, TRA2A, SERPINE2, CUL1, EIF3G, OSBPL5, SYNE1, MCM2, NUP54, RAB7A, PRR14, KMT2A, EIF4B, EIF3E, NMNAT1, NDUFA9, TBL3, RFC1, NUP50, ATP5PO, NUP85, TTN, ATP1A1, WWOX, RALBP1, GJA1, PRKDC, CCT8, SPTAN1, CCT6A, CHERP, RDH10, CHD3, SENP1, RANBP3, SACM1L, RALY, KIF5B, ESYT2, MECP2, MPHOSPH8, NUMA1, TFAM, APOOL, ACLY, DDX3X, G3BP1, PIP4K2B, GREM1, ACTN4, MCM7, CCDC93, NOP56, SF3B1, ATE1, CSNK1D, TNPO1, PCNP, ELOA, SYT1, LASP1, DNAJC13, EZR, RPS18, RNF20, NUP133, NUP58, TMEM214, NOC2L, DST, LBR, CHID1, EMD, EIF5B, STXBP1, SEC31A, NUP35

Column: LSA-2020-00774_TableS3.xlsx-Sheet1-Unnamed_14
Genes (58): SEH1L, TMPO, NUP93, MYOF, PTPN2, SYNE3, RRBP1, CDKAL1, POM121, PRR14, NDC1, SYNE2, NUP98, EMD, ATP6AP2, NUP107, LEMD3, ZC3HAV1, SYNE1, SMPD4, NUP50, VANGL1, VRK2, CKAP4, IGF2R, MTDH, VAPB, LMNA, SEC61B, CLINT1, HMGN3, SENP2, VMA12, SUN2, LMNB1, UBE2J1, ITPR3, NUP153, TMEM214, ANO6, AHCTF1, EFHD2, VAMP1, NUP214, LMNB2, VAPA, SUN1, NUP133, SENP1, ARL6IP6, SLC39A7, PDCD11, NUP88, ITPRID2, LBR, TOR1AIP1, PGRMC2, WWOX

Column: LSA-2020-00774_TableS3.xlsx-Sheet1-Unnamed_16
Genes (102): HNRNPR, CBX1, CHAMP1, SOX9, NUP98, RBM22, LXN, KHDRBS1, KIFC1, SENP7, H1-5, PABPN1, EME1, GTF2F2, DDX21, TEAD4, CTDSPL2, HDGFL2, CDCA2, ZMAT2, RIF1, WIZ, PDS5A, ESCO2, SGO1, LRIF1, H1-4, ZMYM3, RRP1B, BAZ1B, CDCA8, ORC3, LMNB2, HMG20A, LMNB1, ADNP2, CDCA7, LBR, SRFBP1, CCDC71L, MCM4, SENP1, AURKB, MECP2, HMGN2, SUN1, HMGA1, H2AX, GPKOW, C1D, TRIM28, TSR1, USP7, KIF20A, KIF20B, SMTN, NUSAP1, HMGN1, DEK, RMP64, ANLN, TOP2A, RBM25, SYNCRIP, SARNP, KRCC1, FNBP1L, EHMT2, PINX1, S100A6, RCC2, EMD, LMNA, CFDP1, TMPO, PRR14, MKI67, TPX2, AHCTF1, WBP11, EBNA1BP2, NSD3, CDCA5, GNL2, SMCHD1, AHDC1, SLX9, CBX5, KIF18B, NUMA1, MAFG, ATRX, KIF4A, CBX8, CDK11B, INCENP, DDX3X, CBX3, CDYL, NOP16, ORC2, SUZ12
